Paper: PMC2443813
Gene lists read by software from the paper's tables and supplementary files (Rummagene). Names were converted to human gene symbols, whatever the organism studied; row order is not kept.

Column: 1471-2105-9-263.nxml--Structural_domains
Caption: structural elements of the protein were considerably high, as shown by data in Table **1**  Root mean square differences (rmsd) of structural regions of GPR17 after SA cyclesNtEL1ELCtIL1IL2IL3
Genes (5): EPB41, IL1A, IL2, IL3, LIPG
